Paper: PMC10757587
Source: Rummagene, which extracts columns of genes from supplementary tables. Genes are given as human symbols even where the study used another organism, and not in the table's order.

Column: NIHMS1928289-supplement-4.xlsx-mass_spec-Gene_names
Caption: identified 3 proteins that co-immunoprecipitated with AP(50)-GFP to a greater extent than GFP alone (**Table S5**)
Genes (744): BICRA, RBMX2, SSB, ZNF638, SRSF1, LUC7L2, PPP2R1A, EFTUD2, PHB1, YBX1, NCOA5, CORO1C, FRG1, LUC7L3, PRPF8, VCP, WDR83, DNAJA1, CLIC4, PRDX6, DDX23, PKM, RPL31, GJA1, MSH2, CORO2B, YWHAE, SF3B4, LMNB1, CCT4, PRRC2A, RPS14, MAP1B, ATP6V1B2, CBLL1, LUC7L, CPSF7, FUBP3, PTBP1, SNRPA1, CRABP1, TECR, CKAP4, JUP, FSCN1, RPS2, RO60, SAFB2, VCL, ABCF1, PTPN13, RPL23A, CTTN, HNRNPAB, MAP4, ZNF207, DHX9, EPRS1, RPS20, RPS18, NOS1AP, THOC3, SF3B3, FIP1L1, PPIH, DSP, ARPC5, CBS, RTN4, RTCB, TRA2B, MYO1C, GAPDH, ACTR3, PPIA, RPL8, GOT1, CLTC, ATP5PO, THOC5, CAD, PPIE, CDC5L, RPL12, FUBP1, PRPF19, WDR33, AQR, MYO1B, RFC3, TUBB6, THRAP3, NOP56, RPL29, PTBP2, LRCH3, APEX1, ARF4, ARPC3, RBMX, TBCB, PDIA6, FLNA, SALL2, MOV10, SF3A1, FYTTD1, DDX50, DPYSL2, UQCRC2, LRPPRC, ILF2, TCAIM, CCAR2, ACLY, SDE2, PHB2, U2AF2, TMPO, ENO1, TAF5, ARGLU1, ALDH16A1, DDX1, RARS1, LDHB, CAPZA1, HSP90AA1, DSTN, FASN, PRKRA, GPKOW, MTREX, SMOC1, MPRIP, SRSF2, RPN1, DKC1, FABP5, CWC22, RPS7, TRA2A, UPF1, PAIP1, HNRNPA3, RPL28, CRMP1, PAXBP1, HSD17B4, COPB2, TARBP2, KRT18, TUBB2B, AGO2, ELAVL2, RPL24, TAF10, KPNA1, SPTAN1, EIF4A3, HSPA5, SRPK2, FKBP4, TUFM, FLNB, RPL10A, TPM4, KIF2A, WDR5, VARS1, RPS3A, SRPK1, CFAP20, PFN2, SRSF6, MCM7, POLR2H, RPS11, ERH, SRRT, TAF9, MAGED1, RPL13, CALR, DHX16, FAM50A, MDH1, SNRPD1, IDH2, VIRMA, PGAM5, SLTM, CPSF1, SLC25A39, RPL6, EIF3A, ATP5F1A, CTNND1, ARPC1B, ANXA5, SFN, EIF3B, PRPF31, UBL5, TPI1, PNN, VIM, RPL27A, HSPA8, SPTBN2, EEF1G, RBM15B, WDR18, TAF7, LIN28B, DYNC1I2, HNRNPU, MDH2, CACYBP, RPL7A, SART3, LSM4, SFPQ, DHX35, ISY1, ZNF346, FXR1, USP14, ADAR, SUGT1, UTS2, ALKBH5, GNAI2, RPS8, DDX41, CSTF1, SNRNP200, HNRNPA0, PARP1, ENO2, TRIM71, EEF1D, MEX3A, CACTIN, HNRNPDL, SUPT16H, CAPRIN1, EIF3G, CSNK2A2, DDX3X, RPS15A, TCOF1, PUM2, RUVBL1, CCT2, SNRPD3, L1TD1, MYO5A, SMU1, PPIB, RPL36, RPL35A, MYO1E, CSE1L, LBR, TAF2, CHTOP, RPS16, SRSF5, CAPZA2, LIN28A, ZC3H13, PRRC2C, SF3A3, FMR1, PRSS3, SRSF10, ALDH2, PURB, ACTG1, HNRNPF, TFIP11, RPL30, PLRG1, NOSIP, MLEC, HACD3, GSTP1, RNASEH2C, NCBP3, LARP1, MYH9, KEAP1, TMOD3, AKAP8, KPNB1, ACTR2, HNRNPD, SF1, CCT7, CTNNA1, PODXL, RPL14, IMPDH2, LARS1, TJP1, ABCE1, RBM7, MSH6, SF3B1, RPL5, NASP, CPSF3, IMMT, RBM39, RBM25, STRAP, NOP58, RBM45, GTF2I, CAAP1, LSM2, SFRP1, CCDC12, DHX36, ACIN1, CWC27, KIFC1, RPL4, ATP6V1E1, RANBP1, DHX15, STAU2, MSI1, PSMA3, SF3B2, RABL6, CNBP, FLII, SPOUT1, SRSF12, PSMD6, LSM14A, PRPF3, PTN, SNRNP70, YTHDC1, TRIM28, RPS9, PRDX1, PAICS, RNPC3, CDC40, TAF9B, STOML2, PSMD2, IGF2BP2, GNB1, ACTL6A, HNRNPR, CSRP2, SNRPF, LMBR1, SF3B5, MYL4, RAB21, ZC3H14, CYLC1, RBM5, MYL6, AARS1, UGDH, PTBP3, MYO6, DDX17, KATNAL2, YWHAG, VAT1, SERBP1, TCP1, BUD31, NACA, SMARCA4, SACK1H, XPO1, CSTF3, DARS1, CFL2, SAFB, UCHL1, PYGM, DERA, CCT8, MYADM, THUMPD1, KIN, CWC15, CHERP, ALYREF, IGF2BP3, UPF3B, HNRNPK, SFXN1, RBM10, TPM1, USP39, KARS1, BCLAF1, PRPF6, SRRM1, HSP90AB1, PSMD14, RPA1, TKT, TRIM21, YTHDF2, GART, RPL7, DHX30, PPIL2, RBPMS, CORO2A, THOC6, C1orf35, IPO5, XRN2, DHX8, CCDC9, PA2G4, STXBP4, PRPF38A, TMEM253, TOE1, LIMA1, WTAP, SRP14, ZC3H18, MARCKS, PDCD7, PSAT1, RPL18A, U2SURP, H1-5, BUB3, LSM14B, RBM15, CCAR1, SUGP2, THOC7, RNF113A, THOC1, DDX6, CORO1B, DDB1, MDK, PRMT5, YWHAQ, POLDIP3, TOP1, CPSF2, NUMA1, HNRNPH1, LSM8, HNRNPH3, SLC16A1, EIF4E, SSRP1, PCM1, ARPC2, ZCCHC8, TMEM171, MYL9, PPIL3, ANXA1, THOC2, ZFP36L1, RPL27, GPI, RPSA, BRD9, EXOSC6, RACK1, RBM17, RAN, RPS6, TAF12, NUDT16L1, SERPINH1, EIF3L, CASC3, CRNKL1, XRCC1, SON, DDX5, SRSF7, ACTB, TF, NKRF, PUF60, NONO, IPO7, SMNDC1, SYF2, WBP11, NUDC, SLC25A5, RFC2, SRRM2, EIF3E, ALPL, LAMTOR4, RBM22, G3BP2, PLD3, WDR1, HMGA2, RUVBL2, STEEP1, SNRPD2, CAPZB, MYO18A, ZCCHC3, PSMD3, SNRPE, BCAS2, ILF3, H1-2, IK, RBBP4, TDRD3, MFAP1, SLC25A3, HNRNPM, CDK10, DHCR7, G3BP1, HSPA4, PHGDH, SF3A2, RPL35, AHCY, HNRNPL, ATP6V0D1, RCC2, CPSF6, PCNA, RNPS1, SFRP2, XRCC6, SLC7A5, PARK7, HMGB2, ATP5F1B, DNAJA2, COPB1, EIF4B, SAP18, SNU13, DBN1, FAM120A, STIP1, PPIG, SART1, SLC25A13, CD2BP2, RPL18, SLC25A11, YWHAB, ATXN2, ZC3HAV1, PTMA, YWHAZ, SRSF3, EMD, SNW1, TAF4, TWF1, SSBP1, RPS12, PRKAR2A, LUZP1, DDX39B, EFNB3, PRDX2, AKAP8L, CAP1, HSPA9, PRKCSH, NHERF2, ZFR, DDX21, ZC3H11A, PPWD1, LSM3, SLC3A2, CLASRP, EXOSC4, MYL6B, RPS3, ZMAT2, SMC4, MAT2A, IARS1, C9orf78, SPEN, TCERG1, CCT5, EEF2, SUB1, HNRNPUL1, PDIA3, DOCK7, YWHAH, PSMC2, NPM1, PSMB5, RPL22, EIF3I, RRAS2, SLU7, ENAH, PRPF4, ATIC, RALY, PAWR, FLOT1, ARPC5L, SPTBN1, JMJD1C, COIL, RBMXL1, WDR70, MAP7D1, RPL15, TWF2, UBA1, CTNNB1, CNN3, PABPN1, HNRNPA2B1, SEC61B, SNF8, KHSRP, QKI, ATXN2L, NUCLEOLIN, PCBP1, NES, NKTR, CLK3, CLU, MYH14, DDX39A, PPIL1, PRPF40A, SNRPA, YBX3, ALDOA, CTNNBL1, DPYSL3, SNRNP40, CAPN13, ALDH7A1, SNRPB2, ZNF326, MYL3, ELAVL1, BUD13, VDAC2, SRSF9, KPNA4, LYZ, CCT3, PHF5A, IGF2BP1, AHDC1, AIFM1, SRSF8, PPP1R12A, ARL6IP4, RANBP9, PSMA6, KHDRBS1, DCD, HSP90B1, STAU1, FXR2, VDAC1, RAI14, HSPH1, PGAM1, RBM8A, SVIL, HSPD1, PABPC4, RPL11, ESS2, CPSF4, TAF8, RPS13, RBM14, SMARCD1, YLPM1, XRCC5, LRRC47, H4C1, LMNB2, TIMM50, CFL1, DDX3Y, RPS19, DYNC1LI1, DHX38, SHMT2, EIF3F, EIF2S1, KPNA2, PPIL4, XAB2, NCBP1, AGO1, SF3B6, TAF4B, AKAP17A, PGD, CLK2, SND1, TARDBP, ANPEP, FLOT2, TRIM27, RDH11, ARPC1A, MATR3, GCDH, NUDT21, RPL3, TAF6, NCBP2, SLC1A5, SYNCRIP, MYH10, COL26A1, MAGOHB

Column: NIHMS1928289-supplement-4.xlsx-mass_spec-Gene_name
Caption: identified 3 proteins that co-immunoprecipitated with AP(50)-GFP to a greater extent than GFP alone (**Table S5**)
Genes (813): RPL24, GLUD1, MYH14, RPL12, FRG1, LDHB, DYNC1LI1, RPS20, SNRPB2, POLDIP3, ATAD3A, RPN1, ANXA5, DYNLL2, PTPN13, RAB11A, PTN, ILF2, ABCE1, RPL22, SLC25A3, RBPMS, EEF1G, SLC7A5, SRSF10, CORO2B, EMD, PRPF8, MDH2, RBM5, YLPM1, EIF2S3B, HNRNPDL, SRSF2, SRSF7, UGDH, MARCKS, MYL6, BICRA, TMPO, NUCLEOLIN, CDC5L, CSE1L, WDR1, RPS7, CYLC1, SNRNP200, TAF4, SLC3A2, HNRNPR, SND1, VCP, SNRPD1, DKC1, AKAP8, MDH1, SYNCRIP, YWHAE, PNN, H3-3B, HNRNPF, RPA1, ZC3H14, RPL27, PUM1, ATXN2L, LSM14A, RAN, COIL, RPS2, CFAP20, ACTR2, IMMT, PRPF3, CAPZB, IPO7, HMGA2, NUDT16L1, TWF1, TAF1, RNF113A, ZC3H11A, DHX16, KIF5B, PPP1R12A, SNRPF, RACK1, EIF3E, PRDX2, G3BP1, NES, PARP1, LARP1, PARK7, LSM14B, STIP1, PPP2R1A, USP39, LARS1, CCAR2, YWHAB, EIF3A, AKAP8L, RPL35, PDCD7, PPIE, ARPC4-TTLL3, TOP2A, PODXL, ATXN2, RPL11, CHTOP, TUBB4B, TPM4, TPM1, SAFB2, STRAP, SF3A2, EIF3F, PRKAR2A, TOE1, RPL7A, EIF3B, MAP4, CPSF4, EIF1AX, PRRC2C, CD2BP2, LSM8, RPS12, CCT3, MYL4, LUC7L, ATP6V1B2, BRD9, HSPA1B, RPS13, MYO5A, HDAC1, HMGB1, RNPC3, CDK1, SUGP2, LMNB2, RPS15A, PSMA6, MYO1C, FLOT2, SF3B3, YBX3, ELAVL2, SSB, UBC, YWHAG, NUMA1, ACTR3, XAB2, KATNAL2, FXR1, HNRNPH1, SYF2, TRIM28, HNRNPA3, EFTUD2, AGO2, DHX30, HNRNPU, LRPPRC, H1-2, PSAT1, TAF2, ACTN1, PSMD6, DBN1, CLK3, THOC6, RPL3, KEAP1, CORO1C, C9orf78, RPS16, BCLAF1, HNRNPA1, PABPN1, CAPN13, RPL4, VDAC2, KRT18, AARS1, DDB1, CSNK1E, ARL6IP4, DPYSL3, NOP56, LSM3, ENO1, VARS1, TCOF1, RBMS1, ISY1, EXOSC6, RANBP1, DDX41, RPL23A, KIFC1, FLOT1, STAU2, RBMXL1, SMARCD1, APEX1, CPSF7, UQCRC2, C1orf35, COL26A1, HMGB2, SF3B5, MLEC, CAD, PCM1, WDR18, PAWR, CSNK2A1, ZMAT2, GAPDH, STAU1, SMARCA4, CORO2A, CWC27, SF3A1, SALL2, EEF2, SRRM2, KHSRP, MYO18A, GNAI2, SRPK2, SRRT, TCP1, GJA1, EIF2S1, PRPF40A, U2AF2, RBM45, IGF2BP1, CSTF1, TPM3, CORO1B, UCHL1, H1-5, HSP90AB1, RPL8, RPS11, TAF7, DDX3X, RARS1, ALKBH5, PCBP2, RALY, PSMD2, SEC61A1, NCBP3, ACTL6A, SMOC1, RBM22, PRPF6, SNRPD2, ERH, CTNNA1, HNRNPM, HNRNPD, ARPC5, SVIL, EIF3C, THRAP3, PPIL3, SLC16A1, ALPL, SFXN1, HSD17B4, KIF2A, CCT4, NUDC, POLR2H, SAFB, PGAM1, PYGM, SLTM, ELAVL1, ACTA1, CACTIN, RUVBL1, NOP58, SFN, LSM4, DDX23, SPTAN1, SET, AQR, HSPA5, GCDH, MTREX, MOV10, YTHDF2, PHGDH, H4C1, PFN2, SPOUT1, CCDC12, MAGOHB, TAF15, RBMX, DNAJA2, WDR5, MYH10, TAF9, QKI, MAGOH, TARDBP, HNRNPUL1, ZCCHC8, CRMP1, RPS19, RABL6, PPIL4, SRSF1, TRIM71, SSRP1, PTBP1, XRCC5, CRNKL1, AHDC1, CDC40, LIMA1, GPI, ADAR, CCT2, CLU, KPNB1, KPNA2, U2SURP, RPS3, XRN2, UBL5, RBM15, THUMPD1, SLC25A6, KPNA4, PRPF38A, DSTN, PPP2R2A, CPSF1, CWC22, DSP, TAF8, EPRS1, PPIL2, SNRNP40, NHERF2, SRSF9, RTCB, ATP5PO, RPL6, IARS1, ALDH16A1, CBLL1, PAICS, ATP5F1A, EIF3I, NKTR, SFRP2, PPIB, CASC3, HNRNPAB, LUC7L2, SSBP1, RPLP0, PUM2, RBFOX2, SEC61B, PRMT5, CNN3, CCT8, NOSIP, SF3B1, RBM10, FUBP3, TKT, H2AC7, RPL18A, CTNND1, SAP18, YBX1, PTBP2, RBM15B, CAPZA2, TRA2B, RTN4, VIM, PPIH, SMU1, U2AF1, SNRPA1, MAP1B, RAI14, CTNNB1, TUBB, SRSF5, BCAS2, MYL12A, TAF9B, VDAC1, SON, NASP, LUZP1, CCDC9, ELAVL4, SRPK1, EIF4A3, ARGLU1, HNRNPH3, PSMD3, CSNK2B, TCERG1, ENAH, PPIA, ATP6V0D1, DDX50, RO60, MATR3, CELF1, ARF4, HSPA6, ANXA2, RBM14, MAGED1, RRAS2, UBA1, CLIC4, NACA, EIF3G, TFIP11, IDH2, THOC3, UPF3B, THOC5, CLK2, RPS8, RBMX2, SF3B2, XRCC6, DHX35, NME1, CDK10, AHCY, PA2G4, FAM120A, CWC15, BUD13, PRPF19, TOP1, NCBP2, TRA2A, CKAP4, RBM39, SRSF12, PSMA3, SNRNP70, NKRF, FLNA, YWHAQ, FAM50A, ARPC5L, ATIC, AGO1, HSP90B1, RPL18, TBCB, HNRNPC, ALYREF, STEEP1, L1TD1, PTMA, SLC25A5, LIN28B, SUPT16H, PRDX6, CBS, SF3B4, RBM8A, SRP14, CCT5, SNF8, LSM2, NOS1AP, FLII, ZNF346, FYTTD1, SPTBN2, PAIP1, LRCH3, GART, TUFM, SUB1, ILF3, DCD, TUBB2A, PRRC2A, LAMTOR4, JUP, CAP1, PHB1, PGD, PGAM5, GOT1, BUD31, TIMM50, CCAR1, LMBR1, ZC3H13, RPL26, SPEN, ALDH2, TUBB6, ZCCHC3, SNRPD3, ANXA1, ALDOA, PSMC5, TF, ACTG1, HSPA8, ZFP36L1, GNB1, CFL1, SRRM1, IMPDH2, FUBP1, TAF10, TMOD3, RAB10, CSRP2, SHMT2, ERLIN2, HSP90AA1, RPS6, RPSA, HNRNPA2B1, FIP1L1, SPTBN1, TWF2, SMC4, STOML2, PTBP3, SUMO3, TAF4B, RNASEH2C, CRABP1, RPL30, CACYBP, HNRNPL, SF1, MAT2A, SLC25A13, RUVBL2, PLD3, SDE2, CPSF3, SNU13, FABP5, HNRNPA0, H2BC15, RPL14, RDH11, ARPC1B, MAP7D1, SF3A3, SERPINH1, DHCR7, RBBP4, RFC2, TCAIM, RPS14, MFAP1, TMEM253, RPL27A, SF3B6, SART3, FLNB, MYL6B, PSMC2, CTTN, DOCK7, PRSS3, RCC2, MSH2, SNRPA, PKM, PPP1CC, AIFM1, TUBB2B, PAXBP1, PABPC4, DHX36, PCNA, EXOSC4, LBR, PRKRA, UBE2N, EFNB3, GPKOW, EEF1D, DDX39B, PPWD1, YTHDC1, MCM4, PLRG1, TARBP2, KPNA1, PUF60, YWHAH, SRSF6, ANPEP, VCL, DHX9, MYO1E, RAB21, HSPH1, ENO2, EIF4A1, CAAP1, CTNNBL1, ZC3HAV1, NCBP1, FASN, RPS18, RAB5C, G3BP2, RAB6B, NONO, RANBP9, SNRPE, EIF4E, TAF5, MSH6, ARPC1A, MYL3, NCOA5, RBM25, ARPC2, COPB2, SUGT1, PRDX1, UPF1, RFC3, SLC1A5, ZNF638, SERBP1, CAPRIN1, HSPA9, DARS1, STMN2, DDX39A, TAF12, SACK1H, RPL10A, ATP5F1B, ABCF1, WDR33, KHDRBS1, MSI1, IPO5, XRCC1, PURB, SRSF3, CCT7, COPB1, RBM17, MYH9, CALR, PDIA6, CDK11B, MPRIP, BUB3, FSCN1, MDK, RPS9, TRIM27, HNRNPK, GSTP1, NPM1, TUBA1A, WBP11, ACIN1, STXBP4, RPL15, RPL28, LIN28A, IK, TAF6, DERA, EIF3L, ST13, TPI1, PSMB5, ZFR, RPS3A, CSTF3, CLTC, DDX6, RBM7, VAT1, ZNF326, DDX21, YWHAZ, MCM7, SRSF8, AKAP17A, LRRC47, SNW1, CSNK2A2, DDX3Y, RPL36, SNRPN, DPYSL2, KARS1, HACD3, ATP6V1E1, FKBP4, DHX8, WTAP, HSPA4, RPL35A, UTS2, TJP1, LMNB1, RPL5, PABPC1, TDRD3, GTF2I, MYO6, THOC1, CLASRP, VIRMA, ACLY, PSMD14, SLC25A39, PRMT1, DDX1, DHX15, SART1, ESS2, PRPF4, RNPS1, PHF5A, MYADM, KIN, DHX38, CPSF2, PDIA3, MEX3A, CPSF6, NUDT21, WDR83, WDR70, IGF2BP3, RPL29, IGF2BP2, ZC3H18, HSPD1, DDX5, SFPQ, EIF4B, FXR2, CNBP, GATAD2B, ALDH7A1, SLC25A11, RPL13, DNAJA1, PPIL1, LUC7L3, PRPF31, USP14, XPO1, PCBP1, ZNF207, TMEM171, LYZ, MYO1B, TRIM21, SLU7, ATP1A1, FMR1, RPL31, PPIG, PRKCSH, TECR, RBM4, SFRP1, JMJD1C, THOC2, MYL9, SMNDC1, CAPZA1, THOC7, ACTB, DYNC1I2, ARPC3, CHERP, PHB2, DDX17, CFL2, RPL7
